Gene lists read by software from the paper's tables and supplementary files (Rummagene). Names were converted to human gene symbols, whatever the organism studied; row order is not kept.

Genes (216): ADAM15 ADGRE3 ADGRV1 AGAP2 AGBL3 AHI1 ALKBH1 ALPI AMH ANKFN1 ANKK1 ANO5 ARID2 ASTN2 ATP1B1 ATP4A BBS9 BMPER BST1 BTBD7 BTNL9 C5AR1 C6 CACNA1A CCDC146 CCDC187 CCDC33 CD33 CGNL1 CHPT1 CLASP1 CLDN14 CMTM7 COL6A6 COX6B2 CPA6 CPM CRHR2 CRYBG2 CST9 CTSG CUX2 CYP2B6 CYP2C18 CYP39A1 CYP4F3 CYP8B1 DCBLD2 DDR2 DDX60 DMRT3 DMRTA1 DNAH11 DNAH9 DNAJC5B DPT DUOX1 EDEM1 EIF2AK3 ENTREP1 EPPK1 ESPN FAAH2 FAAP20 FBP1 FCSK FGF18 GABRA6 GARIN5B GARS1 GDA GDAP1L1 GFRA3 GLDC GNA15 GPR137B GPR176 GPX6 HCN1 HDC HNRNPK HSPG2 HTR3D HYDIN IGFN1 IL13 IL15RA IL16 IL36B IL36R IL7 INTS1 IQGAP2 IRAG2 KAT6B KCNA4 KCNIP1 KCNT2 KEL KIF27 KIR3DL2 KLF18 KMT5B KRT31 KSR1 LIN28B LIN54 LOC400499 LRP1 LRP2 LRRFIP2 LRRIQ1 MAP3K19 MAPK15 MARK1 MCF2L MMEL1 MMRN1 MUC16 MUC19 MYO15A MYO1B MYO5B NBPF11 NCR3 NDUFAF6 NETO1 NFASC NFE2L1 NFKBIL1 NISCH NT5DC4 NUP35 OBSCN ODAM OGDH OR2T6 OR4D6 OSBPL2 PADI6 PALM3 PAX3 PAXIP1 PCDHB15 PDCD5 PIEZO2 PIK3C2G PIK3R6 PLA2G4F PLVAP PLXNA1 PON2 PTEN PTGIR PTPN6 PTPRN PTPRN2 RB1 RIOK3 RNF213 ROBO2 RPL35 RTN1 RTTN RXFP2 SACK1H SCAND3 SCN9A SEMA3D SLC12A3 SLC12A5 SLFN11 SMCHD1 SMPDL3B SNX13 SPDYE1 SPG11 SPON1 SPON2 SRP72 STK10 STRN4 SYT17 TAF1L TANK TERT TMEM64 TNFRSF25 TNS4 TP53 TPMT TPTE TRAP1 TRAPPC9 TRPC7 TRPM2 TRPM7 TSFM TSPAN16 TTC29 TUBA1B UBE2F UBQLN1 UBR4 UGT1A6 WASHC5 WDR33 WFDC9 ZAN ZBED8 ZFR2 ZNF114 ZNF140 ZNF292 ZNF382 ZNF71
Column: mmc1.docx-1-Gene_Symbol

Genes (63): APPBP2 ARL9 C17orf75 C19orf12 CBX1 CDC27 CDK4 CDK5R1 CDK5RAP3 CHIC2 CLOCK COPZ2 CTDSP2 CYP27B1 CYRIA CYRIB EEF1AKMT3 ERVMER34-1 FIP1L1 GEN1 GOSR2 GSDMC GSX2 KDR KIT LNX1 LRATD2 LRRC46 MARCHF9 MDM2 METTL1 MRPL10 MSGN1 MYC NFE2L1 OSBPL7 PDGFRA PLEKHF1 PNPO POP4 POU5F1B PRR15L PSMD11 RASL11B RPRML SCFD2 SCRN2 SGCB SLC35E3 SMC6 SNX11 SP2 SP6 SRD5A3 SRP72 TMEM165 TRIB1 TSFM TSPAN31 USP46 VSNL1 VSTM2B ZNF207
Column: mmc1.docx-2-Ensemble_gene_id; mmc1.docx-2-SYMBOL

Genes (47): AGAP2 ARL9 ASAP1 AVIL CDK4 CLOCK CPM CTDSP2 CYP27B1 CYRIA CYRIB EEF1AKMT3 GEN1 GSDMC KCNS3 LNX1 LRATD2 MARCHF9 MDM2 METTL1 MSGN1 MYC MYCN NUP107 OS9 PAICS PDCL2 PDGFRA POU5F1B RAD51AP2 RAP1B SAXO6 SCFD2 SGCB SLC16A7 SLC35E3 SMC6 SPATA18 SPMAP2L SRD5A3 SRP72 TAFA2 TMEM165 TRIB1 TSFM TSPAN31 VSNL1
Column: mmc1.docx-5-Gene

Paper: PMC12505004
